Paper: PMC13592696 (part 4 of 9)
Source: Rummagene, which extracts columns of genes from supplementary tables. Genes are given as human symbols even where the study used another organism, and not in the table's order.

Column: pntd.0014593.s004.xlsx-OROV1_0_1_UP-symbol
Genes (2288): TAF13, PABPC4, MEGF8, MAP4K5, MNMIP1, ITIH2, TRIP10, RAB40B, INTS15, EGLN3, AZIN1, OAS1, RETSAT, HAUS8, PKD1, HNRNPA3, DNASE1L1, SETD5, PPFIBP2, RRBP1, INTS7, CHRM3, AMIGO2, CEBPA, SCG5, KLF15, CTTNBP2, TTYH1, VTCN1, EP300, FBXO10, MED7, PYGM, DNAJA2, MGA, RACGAP1, MARCKS, FIGNL2, DYNC1LI2, ZNF317, SMAD7, LEAP2, CTC1, SART3, MROH1, EPN3, HOMER2, MIS18BP1, TMC1, ASAP1, TLCD1, SNX14, DTX4, LTAP1, BCL10, GPRASP2, ADAT1, GPAA1, ZBTB33, MYOD1, KCTD15, ZNF133, CPLANE1, TP53AIP1, ZBTB7B, POLH, MIB2, NABP1, GPR83, IL3RA, SETD1B, KLHL29, STK16, DCST2, FRMD8, PLXNA2, IFI27, RPL9, MAT2A, FAM227A, MCC, ZNF91, PGGHG, SLC2A13, RAB11FIP5, CCNB2, CUL7, NASP, RFX3, CNOT6L, TMEM144, KAT14, JADE2, WNK1, HERPUD1, DPP7, ZNF230, GPT2, ZFP91, CDT1, RNF32, EIF2A, TDG, GPR108, MSANTD1, BMP8A, AFF4, CPT2, MCM3, DIP2A, ULBP1, NCAPD2, A4GALT, RABL2A, NFIL3, TLE1, USP49, EPB41L4A, RPS4X, H3C14, PBXIP1, SERINC3, CNBD2, MYOZ1, TYW2, ZNF322, GNAQ, RNF19B, SYNE2, FAM193A, HYI, PEG3, TOP2A, GPATCH2L, NPIPB4, GPR25, NFKBIZ, RPS7, DDIAS, RAB42, DIAPH3, TRAP1, NAAA, SLC16A4, CPT1A, SLC7A1, PUS10, TXNRD1, NLRP7, ZNF106, APC, KDM4C, MSS51, CENPF, ZNRF1, CCDC51, LOC102724560, HFE, H3C15, DBF4, P2RY6, NCAPH, MSL2, NPW, ATE1, SYTL2, NEU1, ELF4, RPL37, CLIC1, RAB20, TNRC18, NUSAP1, PARPBP, HMGCL, TRMT61B, GADD45G, SLC27A4, IFFO1, ZNF689, CLEC18C, ZBTB10, TCF7L2, THUMPD1, BANP, CACNB2, RNF123, ATG16L2, BNIP3L, HYDIN, RNF166, NAB2, CTNNB1, TFG, MGRN1, CRYGS, SLC15A3, ALX1, DDIT3, STARD8, DOLPP1, H2AZ1, DLX5, PNMA1, MUC3A, ATAD3A, RPS2, MAPK8IP3, C8orf58, RASL11B, ENTPD4, VLDLR, TOMM20, ZFR, LARS1, POGK, ZDHHC14, NADSYN1, E2F2, RAP2B, TAF2, STPG4, TUFT1, KLHL24, CHD9, CLEC18A, IGF2BP1, CAPN2, GRHL1, AFG1L, MAF1, AP5B1, TPT1, SRSF2, ACKR2, ARAF, HMGN4, ABCC6, DHX58, ARHGEF17, LRWD1, SLC25A34, FZD5, GARIN1A, PSKH1, CARS2, HAVCR1, AKNA, ANAPC5, NEURL4, BEST1, EDA2R, TRIM6, RUFY3, CRY1, ABCC2, H6PD, HEATR5A, TAF12, TSN, ZBTB14, CUX1, SIPA1L1, DDA1, UBALD2, PNPLA7, SH2D5, HPDL, H1-10, TONSL, UBR1, RABL6, KIF2C, GNL3, GRK3, IKBKG, TSKU, CCDC120, DNAAF9, PLEKHF1, ZNF668, KLF3, DENND2A, PSRC1, STAT2, DISC1, NKAPD1, PAFAH1B2, IARS1, HAND1, ERRFI1, HMGXB4, ITPR1, CLASP2, XAF1, JRK, EWSR1, HNRNPH3, MCM7, CSDE1, FHIP1B, RAB38, ACHE, CCNI, ARRDC1, CHFR, ZNF263, ACADVL, RPL11, KRCC1, XBP1, JDP2, SEMA5A, ANGEL2, CHST7, RGPD1, E2F6, SRSF4, WHRN, KLHDC4, PMAIP1, JKAMP, VPS13A, LAMP3, MRFAP1L1, SLC25A38, ZNF45, MT-ND2, THRA, ORAI2, SENP5, NR1I3, MYH7B, EIF4A2, PLCG1, TXNRD2, SYCP2, GJB7, AP4E1, TOR1AIP2, TMCC3, RIGI, PHF13, N4BP2L1, TNFRSF1A, TCFL5, CSNK1G1, HES4, RASGRF2, PTPRG, CFAP53, RAB17, DACT1, EXTL2, MCCC2, NHSL1, CAPN12, SETBP1, JADE1, PNPLA2, LRRN2, SLC9A8, RFT1, RGL3, SDHAF4, ADNP2, LAT2, PAQR6, ARL4C, ETS2, WNK4, IMP3, BICDL1, NUP188, FHOD1, INPP4A, WDR37, LRRC8C, BOD1, PDE4DIP, TMEM125, FADD, DMTF1, ABITRAM, TSC2, SP110, ANXA4, EZR, ZNF282, PTGES2, KIAA1614, ZNF750, TRAF4, SEMA4C, MARS1, MOV10, GGACT, DOCK4, LENG1, STK17B, DAPP1, PLXDC1, BMP4, ING1, SLC38A10, CALCOCO2, SPTBN5, OAS3, RPL37A, SPSB2, VEGFA, FOXO1, UBA2, SZT2, LRRN4, ZNF738, NCOA4, FBN1, PDCD2, DNAH10, REPIN1, SCD, PANK2, LMNTD2, ALKBH5, C1orf116, NUCLEOLIN, DGKD, HAUS5, SPIDR, TGIF1, LRP8, PTPN23, MECP2, LTB4R2, LSM14A, SLC13A3, ADM2, ATXN7L1, CCNB1, SLC22A14, RPL27A, UBAP2, BBS10, NXF1, RTL6, MYH3, ADGRL3, MASP2, DBP, H4C8, ZNF532, CLDN9, TMDD1, DTX3L, JMJD1C, DDN, DPCD, SMIM7, CFP, ASB8, GRAMD2A, PTCH2, CDC42EP4, SRSF8, HACL1, SAMD9, GSE1, JMJD6, CKS1B, CA14, IFIH1, OTX2, NUP210, SIDT2, EGR1, EPAS1, SLPI, EPOP, CD81, SH3TC1, TMEM272, RPAP2, TMEM120B, MCM8, CCDC142, SURF1, PDZD2, HNRNPR, MGST3, MTOR, RPS27, ELP4, MAD2L1, TMBIM1, RPS20, TET3, EPHX1, SALL4, STAT1, TSPEAR, SAYSD1, SLC25A18, GTSE1, RFK, NLRP12, ZFP36L2, RGL4, RGPD2, RPL30, GOLGA8N, SNX10, ABHD3, CLCN7, HNRNPA1L3, CAT, SUOX, HNRNPD, WBP4, MIDEAS, FGF7, RBM12, C3orf62, HGSNAT, ISCA1, RNF24, INCENP, EVL, ADPRHL1, KAT5, CLOCK, LIG4, THOC6, SSTR2, ACTC1, ANKRD10, PCDHB12, PHF23, GGA3, MPHOSPH8, HNRNPH1, PAX9, PRPF38B, N4BP3, IL11RA, KANK4, PTTG1, PPP2R3B, DMAC1, PIK3C2A, CORO2A, POLDIP3, TCIRG1, IDNK, HNRNPA1, MPRIP, CENPV, COL7A1, SERPINI1, NOXO1, NRDC, TJP3, ACTG1, ZNF740, MN1, ZBTB24, MAPK13, LGR5, EPHB3, MT-ND4L, DMXL1, ING4, HCFC1R1, FBXO48, GP1BA, CCDC12, NKTR, MYBL1, WEE1, CORIN, SNAPIN, FOXM1, ITGA1, PLCG2, ATP13A1, NUFIP2, GPC1, MXD4, SMAD6, MEX3C, EIF1B, KDM4D, MACIR, MYC, ZC3HAV1, CKMT2, TRIQK, AGAP1, RAB14, CKAP2L, FOXO6, ZDHHC11, DNMT3B, DNASE1, MCRS1, CDC42BPA, NCOA2, FBLN2, ABCC1, EBAG9, SAP30, TIFA, CDC7, WNK2, TRIM73, PIDD1, DNASE1L2, ASMTL, MAPK8IP2, BIN2, GSTP1, INF2, ESRP1, BCL2L2, YTHDF2, SYNPO, AAR2, PHLDA1, ZNF251, IER5, RTN2, CITED2, SLC35D2, BCOR, SLC5A10, FAM13B, H1-0, FHL2, RCC1, NPIPB3, PTP4A1, PGAP6, PTPMT1, MET, RGS16, CEL, TTK, RBM12B, TSSK3, ZNF813, RAD1, POLE, KLF13, RRM2, TRIB3, SARS1, TAOK1, SACK1D, LIME1, CGN, RPS6KL1, ERF, MORF4L2, RAPGEFL1, NBEAL2, IGSF1, DLG3, IST1, TMEM50B, NEB, PRSS8, FOXD4L3, CARMIL1, RPS13, ZSWIM8, CSNK2A2, DENND4B, TECTA, PHRF1, LRIG1, TPCN1, HILPDA, DLC1, UBE3B, TRIM59, SMAD9, TEKT2, MTA1, ZNF248, ANXA8, DNAJB1, GOLGA8R, DRP2, PRRT3, DDX31, PDK1, SEH1L, NOCT, TRPM4, ARHGAP26, CREBZF, FMNL2, RABL2B, GM2A, GNG13, VAV3, ZNF212, VPS9D1, RPS29, IRF2BPL, TTC13, RPL3, APOA1, RPL27, SH3BP5, RPS3, USP15, RFPL3, EFNA1, PRICKLE3, NCOA3, CCDC77, HECTD4, PSEN2, CHPT1, RBBP8, LMO4, PMS2, SMG1, TRIM74, RHOF, KRT19, ELOVL7, MED8, ATG4B, INTS11, NNAT, RALGAPA2, KIFC2, DCAF1, PCDHB5, PBX2, IRF6, CARF, BTG1, UBOX5, SNX5, PARP14, ZC3H12C, KMT5C, FBXL7, SIM2, PPP6R2, ZFP36L1, SLC6A13, CHTOP, RBMXL1, COLEC11, MCM9, NDRG1, TSPAN5, RILPL1, MICALL2, PARD6G, DOK4, AGO3, CWC22, TRIM32, RIPK1, MATR3, KLHL9, TSPAN4, MDM4, LGALS9, NEDD9, TRIM26, DDX60, SF3A1, ZNF165, TMEM259, HERC2, ATP6V1B1, IRX2, CDK1, MTHFSD, AKT1S1, ASH1L, SMTNL2, SNORC, PARD3, CCP110, PLSCR1, ADNP, CDC14B, CLSPN, OPN3, ERCC2, RNF4, FUBP1, EEFSEC, SMIM14, AXIN2, RASAL2, TRIM22, FRAT2, PPP1R15B, PCK2, SEMA4D, LSS, DAPK1, HLA-G, KHNYN, NUP35, LY6G5B, CTDNEP1, SHLD3, RHOU, RSAD2, LDLRAD2, DHX15, UBR3, SLC25A25, CAMTA2, CLEC7A, MTUS1, BTLA, CCDC13, DNHD1, DAZAP2, MEAK7, KLHL28, SLC2A9, DRC8, RPS21, NPLOC4, MKRN3, MON1B, TMEM263, PDLIM7, NEK2, TMEM191B, RBBP6, CDH24, NRBP2, FOLR1, ERVH48-1, ZNF730, RIPK4, DELE1, BBC3, DDIT4, PML, C2orf92, BCL9L, SAMHD1, CCDC17, PDE4D, CIRBP, SLC5A12, NCOA5, B3GAT3, FST, MTHFR, ZNF628, ZSCAN26, TCAF1, ZNF217, TRIM66, NR1H2, PNCK, AGRN, ERVV-1, CSTF1, TFAP2A, MARF1, TBX3, PSD4, UCK2, ANXA2R, HK1, POGLUT3, CCNA2, CPZ, TCEAL9, PRKDC, RANBP17, GPR143, TWNK, HACD4, MEX3B, SCN8A, MRPL44, DORIP1, PRKAR2B, BMP2, NADK, C1GALT1, PRSS16, SNX29, CREBRF, RERE, PLK2, ANKH, DCLRE1B, RAPSN, WTAP, ARRDC2, TTPAL, RAB11FIP4, HBP1, KCNC3, SLC38A12, IRF7, DLX6, ADAP2, SIN3B, OPA3, PNRC1, COLQ, NPIPB13, VPS13C, ZNF227, FOS, SGPP2, CTTN, CABYR, DNAJC25, ISG15, TOMM34, SRSF1, ZNF8, CHRNA10, GARS1, TRMO, TCP11L1, RNF41, EIF4B, TMEM53, CEND1, RHOT2, ZNF580, MSI2, RAB40AL, PM20D2, PDS5A, SMARCD1, FNBP4, MYO19, NFIA, CRKL, NFKBIL1, D2HGDH, SNAPC4, L3MBTL1, BAMBI, LHFPL2, ZIC2, THG1L, GINS4, LEO1, ARLN, RGS14, ARHGAP35, TFAP4, RSL24D1, HIC1, MAP2K2, AGAP9, PLCB3, WDR82, NPIPA1, SLC15A2, HSPA2, CACNA1C, RPL36A, TLCD2, FNBP1L, SIRT5, KIF26B, PRMT2, GDF15, NFYA, PNRC2, KCNJ15, NAPB, RRAGA, GINS1, MAN2C1, CDC42EP1, ATP2A1, MIDN, POTEE, KLF6, SP1, TCEAL8, MORC2, CHMP1B, TRPM7, PLK4, FUT8, SLC22A17, RNF44, YPEL5, GFI1, SLC35H1, NR1D2, FOXD4L6, ANO8, FRMD5, B3GNT2, FASTKD5, SLC2A1, EP400, PABPC1L, PSAT1, PMM1, MATN4, CCR7, IFITM1, ALOX12, RAD54L, USP6, ABCA7, SPRY1, MCL1, PHYKPL, DDX6, NPEPPS, LDLRAD4, DNMT3A, COQ7, RUSC2, ZNF71, FBXL17, S1PR2, XPO6, CDCA4, CD160, SLC4A5, RGL1, PPP1R15A, RASGRP2, YEATS4, SYNCRIP, PARP12, KAT2A, PYROXD2, PNPT1, ZNF787, MT-CO1, HSPA13, SCAI, ZNF48, TMEM191C, FOXO3, ING3, SUGP1, CABIN1, TAPBPL, ACVR2B, ITFG1, TRIML1, NINL, ARSK, TARS1, BCAT1, RAD54L2, PHC2, ATAD3B, ACACA, NBPF4, MEIS1, CPSF1, CDC5L, MACO1, EML6, PARP9, NPIPA7, RPS16, KSR2, ANGEL1, PACS2, CERS5, C2CD3, AGAP4, YJU2, HEG1, INSIG2, ADAMTS13, RNF207, FBXL2, CORO6, CAMSAP1, HMGB3, PKD2, MORF4L1, TRPV1, SYNGAP1, HDAC4, SUV39H1, ARMCX3, ATF4, CTCF, KDM3A, RECQL4, SLC2A14, OGDH, KATNIP, ACAP3, ATXN7L3B, ADAM23, SRGAP3, SMIM5, RUMY1, MFSD12, SNX19, EFNB1, FBF1, ANP32E, ZNF331, SYNE4, WDR27, ATR, LRP5, ACACB, BCAT2, ADHFE1, HNF4G, DESI1, RABIF, COIL, ZNF318, TIGAR, CNOT7, DLX3, SS18L1, LETMD1, UBC, IMPG2, VPS53, NAA35, APEX1, LARGE1, DENND1A, PPP1CC, ZBTB34, TNIP1, SFXN3, TAF1B, TMEM181, HTT, MTMR7, TUBGCP5, ATP6V0A2, ST8SIA5, ZDHHC12, DNAJB12, BOP1, CATSPERE, SERTAD3, DNAJA4, CLUL1, CAPN15, TCEAL1, FSTL3, SLC19A2, LETM2, RPS18, TAF7, HERC5, GPX8, LRRC37A3, LDHA, CCNL2, MAST2, AARS1, ZCCHC8, AKAP8L, ZNF385A, WDR48, FAM110A, RPUSD1, TEAD3, IRF2BP2, ARHGAP11A, MT-ND6, PSPN, SPIN3, MRGBP, PRMT2IP, PPP4R3A, PPFIA3, SAPCD2, LMF2, KRABD5, CNTRL, NFKBIA, TCEAL3, FOXO4, PCDHGC4, UBE2H, NISCH, RHOB, ZNF414, PLPP5, NR2F2, DCAF7, AKAP13, RPUSD4, NDOR1, UVRAG, CLSTN3, UBE2R2, BRD2, ZNF207, KIAA1958, SQLE, ZNF492, SRRD, CFAP43, PIGC, FIZ1, MED12L, DYNC1H1, PCNP, MGAT4B, SPAG9, MT-ND4, LIMD1, ANP32B, ACVR1C, ATP11A, SIAH2, RPL13, DOC2A, RETREG2, RBM33, ADM, SEC31B, DOCK5, ZKSCAN1, ID1, INPP1, PCGF1, CXXC5, BEX2, SFT2D3, TCEAL4, GET4, AKAP17A, PIK3R3, QPRT, MAGEF1, NECTIN4, NPIPA6, SAP130, SH3GLB1, YPEL3, RNF113A, MED10, VPS13B, CUTC, PASK, TECPR2, FCHO2, ADAM11, HMG20A, AOC3, ZNF146, ZMIZ1, DDX59, PUM1, TMEM60, HERC6, SOX4, TOP6BL, NUF2, FLRT1, RUMY3, CDK7, C22orf23, PAQR8, DYRK4, SH2B1, DDX60L, SLC7A8, MAPK12, INO80, OAS2, EEF1B2, STK36, BICD1, SLC67A1, NDC80, USP22, KCNS1, FBLL1, RASA2, G3BP1, APBB2, RNASEH2C, PNPLA8, ACTN4, MYCN, SMPD1, PLEKHA3, RRS1, RBBP8NL, SPRN, COQ8A, MT-CO2, AURKA, MORN3, NUBP1, PTCH1, CDV3, TLX3, GBP1, NBPF3, GRIP1, NEIL1, TNS3, TNFSF10, NEURL3, RBM6, ARF6, ZNF28, RWDD2B, MYL11, KLC1, KLHL11, H2BC11, B4GALT3, SLC19A3, SLC12A4, BAHD1, TMEM45A, NCBP3, PRC1, PPIF, KBTBD2, RABGGTB, LSMEM1, PIK3IP1, DCTN4, POLQ, BSCL2, NUP214, WAC, ABTB1, AGAP6, PRSS22, NRF1, CREBL2, CCNG2, MT-ATP6, ZC3H6, TELO2, EMSY, SDCCAG8, EFCAB13, IGSF10, ST3GAL3, SLC1A5, PLAC8L1, APOLD1, AFG2B, TLE3, SLC9A3, CLEC20A, MAST4, CCDC57, RBMX, DMPK, BEX4, PPP1R12C, LAMA5, TENM3, UBL4A, DZIP3, COL5A1, RELA, MTG1, MED22, ELOVL1, LSM11, YBX1, TMEM167B, SEMA3A, SHROOM1, SIAH1, ABCF1, LMBRD1, URM1, SOX12, SZRD1, PHACTR1, TP63, TEX29, RBM22, KDM6B, PUM2, WWC1, OGFOD3, ITSN1, DMAP1, NAV2, KIF11, ENSA, WWTR1, FLNA, IQCB1, PCSK7, PIF1, FGFR1OP2, KCNE4, SMC4, DHX40, CSPG5, RTL8A, SPIN1, FDXR, SCAF8, MON2, IL18BP, PAPSS2, TRAPPC5, SIPA1L3, ZBTB26, TBC1D8, PWWP2B, UBAP1, EPPK1, MT-CO3, ARHGAP19, TMTC2, CYP26B1, FUNDC1, HCFC1, SGSH, SIN3A, LDB1, HIP1R, KCNN4, AKR7A3, HELZ2, KIAA1143, SRI, P2RX2, SESN2, WNT6, BLTP1, SLC3A2, FASTK, CSRNP2, PYCR1, PGP, TAF1D, VCX3B, UCN, UBR4, CD274, AVIL, RAD21, MAP2K7, CNOT8, SOCS2, C1orf216, POLR2A, MT-ND1, RBM23, CENATAC, WDR62, CSF1R, NFKBID, BFAR, LDLR, HIVEP2, BLNK, XYLT1, RFTN2, FRMD4A, ATG12, PATZ1, RASGEF1A, ENTPD5, RABGEF1, GPR146, DUS1L, BUB1B, GATA2, CDC25C, EPHX3, SLC1A4, VWCE, SMG9, MOB3A, SHANK2, LINC02798, ZNF692, BRPF3, PIGG, FNDC3B, MED11, ERMARD, HEY1, HYPK, PDCD4, GOLGA8Q, MBNL3, ELMO1, GRK6, AIFM2, NPIPB6, UBA7, CDKN1B, HEXIM1, CACNA1I, MRPL54, CLEC3A, MDC1, PLEKHB2, LRRC41, SNRPA, AXIN1, PTPRM, UNK, HNRNPA0, CAB39L, ZNFX1, SLC7A11, PCDH17, MID1IP1, GCNA, RFWD3, GNL3L, ALDH8A1, XPNPEP3, UBAP1L, CALML6, MTFR2, CUL4B, FBXO5, OSTM1, USP34, NPIPA9, ARHGAP8, MPND, DMWD, H4C15, CLDN4, NEK8, GFOD2, TUBGCP6, MT-ND3, FNIP2, POLR3B, RPP38, MED15, HSPA9, ZNF721, UBE2G2, SLC17A8, RXRA, ITPKC, SMG6, THSD1, SLC12A3, AURKB, SKA2, REC8, CATSPERG, NOP16, RFX1, GATA3, SLC6A9, DPPA3, NSUN6, C9orf72, CLEC18B, FRZB, GPHN, YDJC, ING5, LTBP4, GRSF1, TAOK2, RPS6, PTBP1, KNTC1, SLC29A4, KCNE3, PFKFB2, IRX3, KCTD13, WIPF2, EXPH5, RNF213, TMCO6, VPS13D, ZFP1, RNF220, SKIC3, ADCY5, ARID3A, ARR3, CMTR2, GADD45A, MIEF1, MEX3A, UBE2O, PLCE1, KLHDC3, PSME4, DNAI4, BMPR2, RALGAPA1, SELPLG, PGAM2, LASP1NB, RGS5, INTS6, CMTM3, NDC1, DDX39B, KCNH5, SMC3, SYNM, EIF4EBP1, HSD17B11, CBX1, CENPT, CILK1, SRSF10, AHCTF1, BIRC6, OXSM, TTC7A, MTHFD2, PSMC3IP, IMP4, SMNDC1, LHFPL6, SLU7, BLOC1S4, CPOX, PTK2B, C17orf107, CCDC28B, STON1, SPOCD1, HNRNPA1L2, SYS1, ZNF235, DCHS1, TAF1C, GDF6, ZNF551, FTH1, CENPL, TNXB, PBDC1, AP3B2, RHOBTB2, TIMM44, LYSMD3, ARMH1, PI4KA, RPSA, PEX5L, RC3H1, SPATA32, SINHCAF, TIMM13, EPS8L2, LAYN, AMMECR1, NAIP, DGAT1, SERINC2, MAT2B, SHISA5, ZNF707, RPS12, SLC25A22, SLC4A7, IFIT1, COL27A1, PPP1R9B, RPL32, SPOP, SUGP2, IFITM3, LGSN, MAZ, LAMP1, SLC38A1, USP1, GALNT11, CHTF18, ARMCX5, KMT5B, SP3, TYK2, PARP10, MAB21L4, TTN, GATA6, LPCAT4, TINF2, FUT1, RUMY4, PLXNA3, CENPC, RNF216, SNX12, NPIPB12, LRRC14, LMBRD2, ASB16, LOC102724428, TNFAIP8, SMPDL3A, PLEKHH1, RPL18, ZAR1L, GRIN3B, SMYD4, TAP2, AP1B1, FAM193B, CCDC62, CLASP1, BCL9, PTCD3, ZYG11B, MAP3K5, CFL2, PCNX3, TUBA1C, CASS4, AMD1, NUCKS1, PKP4, FBRS, SHISA4, CKS2, PHLDB1, HAX1, IFIT2, INTS1, SRGAP2, DSP, KNSTRN, WNT2B, EMP2, GTF2A1, TMEM175, PROCA1, UNC79, GAK, PCYOX1L, CFAP44, PAXBP1, ZNF33B, SWAP70, ZNF202, FAM151B, TRIM71, DRC2, TPM2, ATP13A3, BRICD5, NMT1, GOLPH3, PCBP1, SULF2, PRR5, INAVA, RAB11B, STX16, HNRNPL, PDZK1, APBB1IP, ZFYVE26, RANBP10, IPMK, NT5DC1, GABRE, KMT2A, TAF6L, CARS1, FBXL18, CCL5, TWIST1, MACF1, ANGPTL2, ANKDD1B, GOLPH3L, TMPRSS5, ZFP42, MYO15B, PIEZO1, KMO, RHBDD2, LGALS3BP, ETAA1, OTX1, DEK, DLG4, ASCC3, FANCA, ANKMY2, UTP18, HNRNPU, PLK1, IFI6, SNTB2, PAIP1, CTSK, MGAT5, GON4L, ZSCAN12, SLC29A2, OBSCN, BNC2, SLBP, AMN, ATM, RPL28, PPM1A, TMPO, EHBP1, SAP30BP, CSTF3, CASP8, TARBP1, DNAI3, DIP2C, MYCBP2, DGKQ, LTB4R, NBPF6, R3HCC1L, ELF3, SPG7, RAP1GAP2, PDCL, CYB561D1, DOCK1, ZCCHC3, HMGB2, TOPORS, HYLS1, TXLNA, ZNF771, ZNF33A, PDE5A, NBR1, PEAK1, BST1, STIL, ZNF205, NUPR1, SCAND3, SAP30L, C21orf58, IFIT3, GGT7, G2E3, EIF1AD, ZSCAN2, SPOCK2, PHPT1, CDC42BPB, MYO1D, SDK2, ALAS1, AHDC1, MRFAP1L2, PRDM2, ARHGAP31, GLCCI1, SPON1, PALM3, BRIP1, QTRT1, TAF3, SIK3, DOT1L, TMEM38B, SH3BP2, ZNHIT1, STARD9, RTL10, PCDHGC5, SLC34A3, UGGT2, SRSF3, ZNF425, ZFP62, UBXN11, TCP11L2, IRF1, IRF9, DAB2, KIF3B, CLEC16A, ZNF606, CCSAP, H4C14, DEPDC1, NGDN, ADRA2A, RAP2C, SCAP, ARL16, SH2B2, CENPA, HGS, DRC1, CDHR5, EIF5B, AEBP2, SPRING1, LYST, KLC3, IPO7, VPS37C, APOL1, RNF10, CCNF, SLC9A5, ZMYND8, NAIF1, PHKG1, IVD, NDUFA1, TVP23A, PHYH, BTAF1, MYADM, CHN1, STC1, PIM1, HSH2D, NPIPB5, MSTO1, CTDSP2, CDK17, IBA57, TGIF2, PLXNB1, EIF2S2, CCNG1, HHIP, SERTAD2, GOLGA2, ATF7IP, KRT8, TEX19, PRSS53, USP45, MAMDC4, CEBPD, ZNF83, CEBPG, KLF5, PKD1L3, GAS1, ELK4, PEF1, DNAJB4, C20orf204, ZBED1, CNOT12, ANXA8L1, ESR2, WDR31, TRAPPC12, PLIN2, ZNF410, MRFAP1, TOM1L2, RNF26, ZFX, NYNRIN, LRRC3, UBE2C, CBS, TRIM25, CAMLG, SIK1, MRTFA, FBXW8, SAMD8, EIF1, SP100, PHF3, SMAGP, FOXD4L1, RCBTB1, ZNF395, ADCK5, FLCN, DEPP1, TIAM2, GPCPD1, IVNS1ABP, CRELD2, MFSD11, MED1, EXD2, SPPL2B, ASS1, ARK2N, ZC3H12D, SPAG7, KCND1, PCDHGC3, NRP2, TMEM129, SF3B3, ATOSB, GAA, RC3H2, IFNL1, TIMM9, GTF2IRD2B, SPATS1, PXK, CCDC14, SLC7A5, PEX1, KLHDC10, GOLGA8A, KIF13B, EPRS1, PLCXD1, EIF2AK2, STAG2, EIF4A1, PPP1R3D, BIRC5, PLEKHA2, CCDC92, ZYX, CSRP2, UBE2L6, DMXL2, DCUN1D5, ZFYVE27, NPIPA5, FAM120B, DNAJB11, NONO, GALNT10, ZNF559, SH3D19, TRPV6, ZC2HC1C, EARS2, NLRC4, ACTMAP, EHMT1, GMEB1, CLTCL1, CDK5R1, COX20, TTLL3, CTH, ICMT, TAF5L, CCDC174, TCERG1, GMEB2, LMNB1, TET1, CTDSP1, HJURP, PHGDH, TRIB1, LBR, RPLP2, IRX4, ASNS, HHATL, CYB5D2, RPS19, SLC2A3, MYO9B, ARFGAP1, DRD4, TRIO, PACS1, PKDREJ, LIN52, SGK2, YARS1, SMARCA1, TFAP2C, RXRB, HNRNPA2B1, FBXO36, ARHGEF39, TFEB, KMT2B, SYNE3, VAMP1, VCL, NLGN3, INTU, CEP120, LOX, TRIM27, PPP1R12B, MED17, GRB7, TMEM236, RCC2, KIAA0513, TBC1D17, QSOX2, GRIPAP1, S100A14, BMF, RPL12, NPIPA8, SYNJ1, CWC25, CCS, CMIP, ISG20, MSX2, ANKRD24, SDHAF1, BHLHE40, PRICKLE1, NIM1K, GJC1, LIMS2, FBXW7, STC2, RPL18A, TSNAXIP1, PHLDA3, HNRNPDL, ATP9A, PRKCA, SRRT, DCAF16, GPRASP3, SCRIB, HK2, CARD14, ITGB4, RALGPS1, SHMT2, SPTBN1, STRIP2, QTMAN, CRY2, FOXI3, QRICH2, ARHGAP17, CRACR2B, ZNF185, ARHGAP18, CDC20, PKN1, SLC52A2, NEXN, MSTN, SFI1, ZNF814, CD55, CMPK2, RPS5, USP18, PPP1R3B, DNAH17, MELTF, ATF2, PLPP3, NFIC, COL4A5, ZNF114, CLEC2D, GOLGA1, TEP1, GOLGA8B, RICTOR, TMEM18, RFXAP, STX3, CCDC102A, IQCN, TIMM23B, LARP4, FAM217B, LIN7B, PARP6, DNMT3L, PLAU, GNE, PDHB, NCLN, REV3L, ZNF345, SLC22A1, SLC38A2, NFAT5, MT-CYB, WBP11, FRYL, CLPTM1L, HNRNPUL1, ADAMTSL4, TSC22D2, TPX2, ZNF117, TBX19, PLEKHO1, GOLT1A, BPHL, PELO, DNAJA1, SREBF1, DCAF4L1, RBM39, POMT1, PROX2, SLC16A8, ANKFY1, NDUFB4, MRPS18B, NUP62, ASPRV1, IFIT5, MRPS25, NIF3L1, B4GALT1, FUT4, LARP7, PRMT7, LETM1, RSRC2, NXPH3, HIPK1, ITGA9, ATG9A, GSDME, ELF2, RIMKLB, FANCF, MAFF, CEP170B, KLHL31, LCAT, ZC3H10, MT-ATP8, GPR78, TRIM45, UCKL1, TOMM40L, RBM7, RNF31, SBF1, DUSP12, LEPR, SAXO4, UVSSA, PIAS1, TDRD7, B3GNT5, HNRNPK, FAM229A, SPMIP8, C2orf66, XPOT, VASN, KIF20A, TNFRSF13C, C1orf162, SLC25A33, PXDC1, MBTD1, PLPP7

Column: pntd.0014593.s004.xlsx-OROV1_0_1_DOWN-Unnamed_0; pntd.0014593.s004.xlsx-OROV1_0_1_DOWN-symbol
Genes (1083): KCNN4, SOX4, MORF4L1, RTN2, ZNF345, MIEF1, SLC7A1, ZNF740, TCEAL8, OPA3, C9orf72, NFIL3, ASNS, DOLPP1, SLC4A5, FADD, THG1L, SUV39H1, VAV3, KMT5B, ZFP42, NDRG1, MAFF, SLC1A4, ZFP62, RNF41, MYC, DUSP12, EIF1, MAF1, ZFP1, EPHB3, PCK2, FOXO3, CHMP1B, VPS37C, ACVR2B, SMC4, TAF5L, ARHGAP8, ZNF322, GM2A, SLC12A3, RBMXL1, NEK2, RAB11FIP5, THRA, SUOX, PAFAH1B2, ID1, NFYA, NIF3L1, EFNA1, SIAH2, LEO1, ZNF202, UBE2C, MEX3B, KAT5, AAR2, PDK1, RXRA, PDCD4, ZMYND8, POLR3B, JRK, DAZAP2, GADD45A, RNASEH2C, FAM110A, GAS1, SRSF8, FUT8, ZNF230, RNF10, CSTF1, SLC6A9, SDHAF1, GSDME, RETREG2, SEMA4C, SZRD1, SACK1D, MED7, EDA2R, TMEM125, DCLRE1B, CD55, PRSS22, JDP2, CDV3, ARHGAP11A, HNRNPK, HNRNPH3, RXRB, YJU2, PNRC2, BRD2, CRKL, G3BP1, AURKA, NPEPPS, COIL, CAT, CGN, SIAH1, RNF44, NAB2, TWNK, DNAJA2, INTS7, ZNF532, TTK, ERF, JADE2, DAB2, PDE4DIP, STAG2, ARAF, HK1, REPIN1, IMP4, CDK17, SLC1A5, E2F2, CXXC5, MED22, SRRT, DNMT3A, BOD1, ZNF317, SLC16A4, IGF2BP1, HNRNPU, KCTD15, KANK4, PMM1, CREBL2, TRIM6, SMG9, CPZ, PUM1, HCFC1, PNCK, PAX9, CUTC, CSF1R, HEY1, NUCLEOLIN, DNAJB1, SLC38A2, NFIC, ZNF318, ZNF263, ZSCAN26, GDF15, ZBTB33, ALKBH5, NKAPD1, NAIF1, LSM14A, TCF7L2, E2F6, EP300, SALL4, EIF4EBP1, PLEKHA2, MSX2, ZNF385A, RABGGTB, PDHB, SLC2A14, FUBP1, MED1, RAP2C, EPOP, RASGRF2, RAB40B, CEBPG, NCAPD2, MRGBP, TNFRSF1A, BMF, TSN, ARLN, TOR1AIP2, TOMM40L, CDC25C, TFEB, WDR82, DLX5, KLF5, BHLHE40, ENSA, BUB1B, CTDSP2, CTH, INTS6, FHL2, TFAP4, KAT14, SH3GLB1, PNMA1, DCAF1, VLDLR, MEIS1, FIZ1, TRIB3, TMCO6, CNOT7, ZNHIT1, ETAA1, CCDC12, EXPH5, NECTIN4, CPOX, ZNF331, DCAF16, TLE1, SLC5A10, MIDEAS, EZR, BCAT2, CKS2, HMGB2, CDC42EP1, DAPK1, NDC1, FUT4, PHGDH, FBRS, SP1, PNRC1, SRI, RAB11FIP4, IRF6, TRIM27, AXIN1, DOK4, MAT2B, ZNF165, RFX1, CCNG2, TET1, CLSTN3, EXD2, SFXN3, MAGEF1, MSL2, ZNF414, SKA2, RSL24D1, RBM7, IPO7, MBTD1, EMP2, TCEAL9, ARHGAP18, GMEB2, TIMM9, SLC25A38, PHF23, STC1, PABPC4, BEST1, ATF7IP, MYOZ1, USP1, LTAP1, NGDN, EIF2S2, PWWP2B, EIF2A, EWSR1, ANXA8, DNMT3B, HAUS8, RASGRP2, THOC6, ZNF207, MEX3A, TNFAIP8, MCM9, MCRS1, CTDNEP1, POGLUT3, PPP1R9B, DEK, S100A14, PHF3, CCDC142, SAP30, ZNF551, GFOD2, KIF11, RGL1, PTPMT1, SNAPIN, RIPK4, TRIP10, WNT6, GRK6, CEBPA, MARS1, RACGAP1, MAB21L4, ZFX, MRPL44, SYNE3, CWC25, ZNF689, HACL1, NFKBIL1, SRSF1, TMBIM1, ELF2, QPRT, DCUN1D5, PPP1R3D, XBP1, RFWD3, DLX3, B4GALT3, YPEL3, UNK, SOX12, LMNB1, MYCN, KLF15, HK2, KMT5C, DNMT3L, FOXO1, CCNA2, PTTG1, HJURP, CTNNB1, CSNK2A2, ARSK, ADM, IER5, PLEKHF1, SYS1, GPRASP3, UBE2O, ZBTB14, WTAP, TIMM13, ADAP2, HNRNPDL, UBE2R2, ATG9A, ATF4, EIF4A1, UBE2H, HNRNPA2B1, CARS1, RBM12, HNRNPL, TRIML1, GOLGA2, TNIP1, SRSF2, DNAJB12, INCENP, TBC1D17, IRX4, ETS2, KHNYN, SMARCA1, NR1D2, PRICKLE3, HILPDA, KDM6B, GDF6, JMJD6, PPFIBP2, HNRNPA1, SHLD3, SLC7A5, HNRNPA1L3, EIF4A2, TRMT61B, ZFP36L1, SLC35H1, IPMK, KBTBD2, BMP4, KIF20A, SPIN1, MGST3, GPR78, BCL10, EIF4B, CYB561D1, AKT1S1, HMG20A, PSRC1, ZNRF1, NONO, ANKRD24, PRMT2IP, HNRNPR, SRSF3, TCAF1, SCD, AP5B1, WEE1, SQLE, HERPUD1, MXD4, SPTBN1, DPCD, MCL1, ASB8, LIN7B, ANKMY2, NOP16, AARS1, KLHL9, PDCD2, ING4, KRT19, NUCKS1, BNIP3L, HSPA13, MRFAP1L1, IRF2BP2, ZNF217, STON1, INAVA, PPP1CC, GOLPH3L, TAF6L, GSE1, RBM39, SH3BP2, SAP130, P2RY6, TCEAL1, CTCF, NEURL3, ZBTB24, RCC2, NDC80, COQ8A, GNL3, SARS1, MTHFD2, RHOU, RTL6, RAB11B, SEH1L, SAYSD1, IQCB1, LYSMD3, PPP1R3B, SLC19A2, KDM3A, CACNA1I, TLE3, TMEM263, GPR146, RNF4, NUP62, MED8, FZD5, SNX5, RAB38, MCM7, DBF4, CENPL, IBA57, HPDL, THUMPD1, ASS1, CD274, NDUFA1, ZCCHC8, AKNA, PBX2, APEX1, GRK3, PTCH1, SPOP, ATP6V1B1, COQ7, SERTAD3, ZNF813, EPAS1, FOS, PRC1, DTX4, KIAA1143, PNPLA8, TBX3, PLIN2, ZNF559, RFK, SH3TC1, GSTP1, MARCKS, RFXAP, RUMY3, CLEC7A, PRR5, CREBZF, B3GNT2, DLC1, CENPF, HSPA9, GINS1, RELA, MRFAP1, CMTR2, LRRC3, TRIM71, GRB7, OGFOD3, PHF13, SRRD, H2AZ1, DBP, ZCCHC3, ADNP2, CCDC77, SPMIP8, AEBP2, RPP38, ZNF114, MACIR, DEPP1, SCAF8, HAVCR1, SMPDL3A, FSTL3, GATA3, GATA6, RRM2, CKS1B, LSM11, ZNF227, LARS1, TRIB1, PHLDA3, PHPT1, SMTNL2, ACKR2, NCOA4, SF3B3, NBR1, CBX1, PTP4A1, LBR, CTDSP1, INSIG2, NUP35, RUMY1, PTCD3, NMT1, PPP1R15A, FASTKD5, TNFSF10, HMGB3, WBP4, ZIC2, STK16, SMAD6, PPP1R15B, CCNG1, ING5, MAP2K7, MDC1, VTCN1, PPFIA3, DDX59, NR2F2, SH2B2, FOXO6, SESN2, FUNDC1, HNRNPA3, JKAMP, DMAC1, ATXN7L3B, DCAF7, ZNF248, HMGXB4, TOP2A, ELOVL1, NEDD9, HLA-G, MEAK7, CUL4B, GPR108, SLC29A2, B4GALT1, SERINC3, MECP2, PUM2, CKAP2L, NUF2, PIF1, GATA2, EIF1AD, AZIN1, ZNF212, NBPF3, AFG2B, PDCL, MAD2L1, LETMD1, IRX3, HAND1, TMEM167B, ATG12, MBNL3, MARF1, CAB39L, KNSTRN, RRS1, MAZ, TSKU, PDE4D, TJP3, ARL4C, CALCOCO2, SYNCRIP, ZSCAN2, TCEAL4, NOCT, ALX1, OXSM, CLIC1, MED11, TPX2, EARS2, KIF2C, CSDE1, CPT1A, ZNF45, IST1, UBL4A, CDK1, FOXI3, UBAP1, CSRP2, DDIT3, CNOT8, B3GNT5, RBM23, TCERG1, BCL9, ZNF282, ANP32E, JADE1, SAP30L, SMARCD1, BTG1, ZNF146, TXLNA, ARHGAP19, WBP11, PPM1A, UBC, CITED2, HNRNPH1, TYW2, WAC, PTBP1, ZNF33B, SRSF4, CNOT6L, EFNB1, ZNF750, KLHDC3, ERVH48-1, ARF6, CAMSAP1, LOC102724560, PCGF1, DNAJA1, SLU7, RASGEF1A, ATOSB, TRIM59, CLDN4, BLOC1S4, TFAP2C, ULBP1, BAMBI, RPUSD1, ZBED1, ZNF235, ZBTB7B, BAHD1, H2BC11, MATR3, NR1H2, PBXIP1, PHACTR1, DDA1, PATZ1, FRAT2, RRAGA, SLC2A1, IARS1, CCNB2, TFG, OTX2, PLPP3, TVP23A, SLC19A3, RAB14, KLF3, CHTOP, MED17, AMIGO2, PXDC1, TOMM20, ABCF1, CDC5L, MET, PBDC1, HNRNPA0, ZNF771, FNBP1L, TMPO, ZFP36L2, FNBP4, ZNF133, MEX3C, H1-0, NR1I3, PNPLA2, MRPL54, KLF13, SWAP70, PLK1, FUT1, PIM1, BIRC5, ARMCX5, CENPA, FBXO5, LPCAT4, SMIM7, SOCS2, SCN8A, CDK7, EPB41L4A, S1PR2, SERTAD2, TRIQK, ITGB4, AURKB, SKIC3, GPT2, GJB7, EBAG9, DHX15, CAMLG, BCL9L, PARPBP, SPAG7, BEX4, UBA2, ZBTB26, DSP, LHFPL2, TARS1, TIMM44, TUBA1C, RNF26, RASL11B, PRPF38B, GNE, G2E3, AXIN2, DLG3, FANCF, ARRDC2, YEATS4, MAT2A, GPX8, PYCR1, NCAPH, HCFC1R1, LAYN, RNF19B, NLRP7, CDKN1B, STK17B, WIPF2, ZNF692, CNTRL, RTL8A, ARHGEF39, MKRN3, DCTN4, CDC20, CCNI, ANP32B, RHOB, ANGPTL2, LHFPL6, FAM217B, BCOR, HAX1, TAF7, ZNF48, ITPKC, FAM13B, MOB3A, ATF2, LMBRD1, APBB1IP, NFKBID, RUMY4, TSC22D2, SIK1, ZNF395, TET3, SLC2A3, SLC3A2, PIGC, ZNF205, CCDC174, RABIF, SNRPA, WWTR1, TRAF4, RBM12B, GTSE1, SF3A1, MORF4L2, MED10, EPN3, CCNF, FOLR1, TRIM32, EIF1B, A4GALT, PALM3, TOPORS, TP63, RAD1, WDR48, URM1, MYADM, ELF3, TCP11L2, TMEM18, ERVV-1, ACTMAP, N4BP3, FIGNL2, TFAP2A, AMD1, DLX6, MACO1, ZSCAN12, SPRY1, FST, IMP3, INO80, LDHA, CFL2, H1-10, DEPDC1, ISCA1, RGS16, RPUSD4, IRX2, SYNPO, KIF3B, SMNDC1, ZNF738, MYOD1, CILK1, AHDC1, RAD21, KLF6, CDC42EP4, HNRNPD, TMCC3, LENG1, GMEB1, EPRS1, EXTL2, SPIN3, ERRFI1, MTUS1, CEBPD, CDC14B, YTHDF2, GRHL1, FOXM1, TEX19, BCAT1, COX20, RNF220, RBBP8NL, BEX2, GRAMD2A, UCK2, PRMT2, DDX6, UTP18, MYL11, CDCA4, MRFAP1L2, TIFA, GJC1, DPPA3, EGLN3, SHMT2, NFKBIA, RAP2B, ABITRAM, MON1B, CCDC102A, NASP, MRPS18B, PRSS8, SIN3A, PCBP1, ESRP1, MGA, SINHCAF, CDT1, SLPI, MORN3, SREBF1, SLC38A1, KCNE3, GNL3L, CNOT12, RSRC2, SMC3, HYLS1, TAF1B, SMAGP, C1GALT1, GOLPH3, TOMM34, HBP1, LARP7, TRMO, RGS14, ZC3H10, SNX12, NCOA5, POLDIP3, RPL36A, PSAT1, PAIP1, SART3, ZBTB10, PPP4R3A, TWIST1, NDUFB4, TGIF2, RBM22, LTBP4, MIS18BP1, PLCXD1, BCL2L2, SETD5, NUPR1, YDJC, PHC2, MUC3A, KLHL24, MTFR2, GADD45G, PRSS16, NAV2, PELO, TAF1D, CCDC51, PLK4, NUBP1, IVNS1ABP, TGIF1, USP22, NUSAP1, SH3BP5, CDC7, CTTNBP2, HNRNPUL1, DELE1, CCDC120, CCNB1, PLEKHA3, ZNF8, SHISA5, CENPC, ARID3A, ABTB1, FOXO4, ING3, XPOT, YPEL5, TMEM53, SNX10, LOC102724428, ZMIZ1, HNRNPA1L2, MFSD11, C8orf58, SMAD7, SAPCD2, ING1, STC2, TINF2, VEGFA, EMSY, ALAS1, ARMCX3, UBALD2, TMDD1, CORO2A, ZNF33A, PCNP, LMO4, ZNF628, ZNF787, BRPF3, SLBP, HMGN4, CWC22, DDIT4, TSPAN5, ZNF71, MIDN, GRSF1, FTH1, BBC3, TDG, TMEM60, MID1IP1, IRF2BPL, LDLR, PEF1, ZFP91, ELF4, CCSAP, SLC7A11, NXPH3, CCR7, YARS1, OTX1, TEAD3, PLK2, RBMX, HSD17B11, BFAR, PEG3, DMAP1, RAB17, SP3, RCC1, ANXA8L1, ZNF668, POGK, ADNP, RNF113A, ZNF492, ZNF606, MCM3, TXNRD1, GARS1, PPIF, CMTM3, CBS, ADM2, TRPV6, RAB20, MDM4, DHX40, SRSF10, KRT8

Column: pntd.0014593.s005.xlsx-MOI_0_1_UP-OROV2_Only
Genes (8): SP100, CCL5, ZC3HAV1, IRF9, PLSCR1, PARP12, PARP14, XAF1
